Paper: PMC4044041
Gene lists read by software from the paper's tables and supplementary files (Rummagene). Names were converted to human gene symbols, whatever the organism studied; row order is not kept.

Column: pone.0098809.s004.doc-0-Gene_Symbol
Caption: PCR analysis was performed using primers (**Table S1**)  Primers used for qPCR.(DOC)  Click here for additional data file
Genes (27): AFP, ATOX1, CAT, CCND3, COMMD1, COX17, COX4I1, CP, CYP3A5, GCKR, GJB1, GSS, GSTM1, H6PD, HMOX1, HNF1A, ICAM1, KRT18, KRT19, KRT7, KRT8, MET, MT1X, SLC31A2, SOD1, SREBF1, TCEAL1
